Gene lists read by software from the paper's tables and supplementary files (Rummagene). Names were converted to human gene symbols, whatever the organism studied; row order is not kept.

Genes (12): CCL21, COMP, MOXD1, STMN2, CXCL14, FCN3, JCHAIN, DCN, CPA3, SFRP4, LAMA2, NPY1R
Column: aging-13-202876-s005.docx-0-Gene_Symbol
Caption: sites of NPY1R were found significantly differently methylated in HCC, compared with normal samples (**Supplementary Table 4**)

Paper: PMC8109071
